Paper: PMC12749990
Source: Rummagene, which extracts columns of genes from supplementary tables. Genes are given as human symbols even where the study used another organism, and not in the table's order.

Column: 41598_2025_Article_29035.nxml-Table_1-Variable
Genes (5): C3 DBP RLN2 C2 HR
